Gene lists read by software from the paper's tables and supplementary files (Rummagene). Names were converted to human gene symbols, whatever the organism studied; row order is not kept.

Genes (5): AIF1, APC, GFAP, MAP2, OLIG2
Column: 41598_2025_Article_98237.nxml-Table_1-Antibody

Genes (5): AIF1, APC, GFAP, MAP2, OLIG1
Column: 41598_2025_Article_98237.nxml-Table_2-Primer

Paper: PMC12019532
